Gene lists read by software from the paper's tables and supplementary files (Rummagene). Names were converted to human gene symbols, whatever the organism studied; row order is not kept.

Genes (17): APAF1, BCL2A1, CASP1, CTSS, DEFB1, GALNT5, HSPBAP1, IGF1, IRGM, KCNIP1, MAG, MAPK8, NOL3, S100A7A, SQSTM1, SYCP2, ULK1
Column: marinedrugs-19-00459.nxml--Symbol
Caption: to the control (DMSO alone). Both differentially up-regulated and down-regulated genes are reported in **Table 3**  Transcriptional modulation of a subset of genes involved in human cell death signaling pathways in mycalols-treated HepG2 cells. Gene transcription is considered unaffected by compound treatment if fold regulation is in the range ± 2.0ULK1GALNT5CASP1TNFRSF11KCNIP1IGF1APAF1NOL3BCL2A1SQSTM1S100A7AOR10J3SYCP2MAPK8IRGMMAGCTSSDEFB1HSPBAP1

Paper: PMC8400861
